Paper: PMC13399626
Gene lists read by software from the paper's tables and supplementary files (Rummagene). Names were converted to human gene symbols, whatever the organism studied; row order is not kept.

Column: v1.xml-TABLE_3-Biomarker; JCLA-9999-e70313-s001.docx-0-Biomarker; JCLA-9999-e70313-s001.docx-2-Biomarker; v2.xml-TABLE_3-Biomarker; JCLA-40-e70313-s001.docx-0-Biomarker; and 1 more
Genes (5): CTRB2 MARCO PIGR PRDX6 REG1A
